Paper: PMC12651281
Gene lists read by software from the paper's tables and supplementary files (Rummagene). Names were converted to human gene symbols, whatever the organism studied; row order is not kept.

Column: diagnostics-15-02821.nxml-Table_2-Gene
Genes (17): PAH, SMAD6, NKX6-2, ATP1A3, NGLY1, PLP1, TCF4, KCNN4, SCN2A, ACTG1, NIPBL, PGAP3, IQSEC2, GNPAT, HNRNPU, ADSL, CHD3

Column: diagnostics-15-02821.nxml-Table_4-Gene
Genes (18): PAH, ADSL, TCF4, KCNMA1, SMAD6, PGAP3, ACTG1, NKX6-2, SCN2A, HNRNPU, CHD3, ATP1A3, NIPBL, NGLY1, IQSEC2, POLR1C, GNPAT, PLP1
